Paper: PMC11667669
Source: Rummagene, which extracts columns of genes from supplementary tables. Genes are given as human symbols even where the study used another organism, and not in the table's order.

Column: cb4c00597_si_001.pdf-2-PH_domain
Genes (47): OSBP EPS8 KIF1A CMIP RASA1 SPTBN1 PLCG1 CDC42BPA EXOC8 PLCD1 PSD VAV2 ROCK2 FARP2 SNTB2 DNM2 PLCG2 PLCD3 AFAP1 AKT1 TRIO SOS1 IRS1 PLD1 PLCH1 BCR ITSN1 ACAP2 PREX1 PDPK1 ASAP2 AKT2 PLD2 SBF1 ABR RASA2 CDC42BPG RASA3 GRB10 LRBA SNTB1 RAPH1 KIF1B OCRL WDFY3 MPRIP ROCK1
